Gene lists read by software from the paper's tables and supplementary files (Rummagene). Names were converted to human gene symbols, whatever the organism studied; row order is not kept.

Genes (5): IL1B IL12A TNF IL18 IL17A
Column: ijms-23-11324.nxml--Gene

Paper: PMC9570417
